Paper: PMC12979378 (part 2 of 2)
Gene lists read by software from the paper's tables and supplementary files (Rummagene). Names were converted to human gene symbols, whatever the organism studied; row order is not kept.

Column: Table1.xlsx-S3_DEGs_of_T_cells_sub-clusters-Unnamed_7
Genes (2274): WDR1, CLSPN, NUP37, POLR1H, ZFP36, LIMA1, DONSON, SRSF9, TMEM167A, CAPZA1, TRIM38, INPP4A, CTSD, ARHGAP25, S100A10, TGFBR2, PRKCA, SESN1, MAD2L2, TMX1, DNAJA1, IPCEF1, AHCY, DRAP1, SQOR, ARF5, SPN, POLR2E, RPL19, APEX1, ARHGAP11A, ACTL6A, DUT, PMVK, DHRS7, BUB3, GLO1, YPEL3, EEIG1, EIF3L, DCK, PDS5B, TMEM123, NTHL1, MRPL10, CORO1A, USP14, TIMELESS, STK17B, RPN2, SPCS3, CCDC50, SFXN1, RNF19A, HTATSF1, GINS2, TRIM14, PUF60, SUMO2, CD52, SHCBP1, ATXN10, MRPL58, RAB1B, PSMC5, GNG5, STAM, SP110, ATOX1, DLGAP5, LMAN2, POLR2H, CYB561D2, CAP1, SPTBN1, CHD9, DTL, CST7, ROCK1, MCM4, UBE2N, SKA2, MRPL52, RPLP1, HMGN2, DNMT1, SUZ12, EIF3J, PLAAT4, TNFAIP2, WTAP, APMAP, TCF7, TBX21, GMNN, RBM42, TBCB, BANF1, SH3GLB1, RPS15A, ZNF207, CMTM7, MCM3, LCP1, CTLA4, CD6, CTSB, HMGN1, KGD4, LCP2, BACH2, E2F1, CACYBP, SUB1, ASCL2, AKT1, PTBP3, PAICS, DCAF13, NDUFA9, SLC4A10, IL2RA, PSMD12, NELFE, ODF2L, ATP6V0E1, EMC9, RAB9A, CHEK1, RC3H1, RNPEPL1, ATP6V0D1, TOMM5, BATF, PITPNC1, EHBP1L1, SMC4, LSM2, CYLD, GATAD1, MOB3A, CSF2RB, MCUB, RPL18A, NT5C3A, NOP58, SPATS2L, ZNF276, MYL12B, SSH2, HMGXB4, RPL5, TPP1, LAMTOR1, GPR183, FKBP11, CALM2, LBR, EEF1A1, NUDT21, NUF2, ATP5F1D, PRPF40A, SH3GLB2, ORAI1, STAT1, MDH2, RRM2, USP15, ADI1, TET2, NDUFB4, SS18L2, USP8, TRIM8, SH3BGRL, KLF6, RAP2B, YWHAZ, NDUFV2, ZFP36L1, POLD3, SLTM, TMOD3, AKAP13, MELK, FANCD2, ARPC4, PRMT2, TMSB4X, CD84, CDCA7L, TMBIM6, CD59, CCDC88A, CCT4, CFLAR, LASP1, MBOAT7, LILRB3, TLN1, RPL6, SNRNP70, SAE1, PDAP1, CNN2, SH3KBP1, PTPN7, IK, EPSTI1, PLCG2, SEC61B, SUN2, ANAPC5, SH2D1A, NUDT5, IRF2, DSTN, YWHAQ, PRDX2, FRG1, MXD4, MRPS15, DYNLL1, BAK1, LAIR2, COX5B, MTPN, PPP1CC, ATP5PD, SERPINA1, NEDD8, SLC11A1, MGST3, NRDC, HNRNPH3, GCA, DNPH1, FOXP1, CLTB, NCOA4, POLR3K, VAMP8, ST13, RPS4X, BEX3, CDC42SE1, EBNA1BP2, HAPLN3, TXNDC9, MDH1, HSPA1A, HLA-DQB1, DDX5, SUPT16H, MAZ, MTX1, ATP5PF, IFI27L2, TAPBP, C1orf21, SFPQ, TAF15, NTAN1, ITGB1BP1, RTF2, UQCC2, RORA, ALKBH7, RPLP0, EEF2, RPL28, RPL30, CAPN2, ZAP70, TOPBP1, IQGAP2, A1BG, BTG2, ATP5F1B, ANTKMT, RPL35, DDB2, CD69, GPR171, DAZAP1, MIF, IFIT1, IFIT3, GNAI2, IL17RA, PFDN4, ESYT1, FCGR3A, RPL8, LTB, H3-3A, MRPL4, RAP1B, MRPL15, CEP152, MCL1, PYCARD, CHAF1A, SAR1B, CEBPB, DEK, SDHB, ARID5B, CDCA7, NLRP1, SCAMP2, PPIF, SEC11C, EIF1AX, RPL26L1, MT-CO2, MESD, SEM1, CDC27, RPA1, TGFBR3, POP7, R3HDM4, CHCHD10, PPP4C, SYTL3, SNRPC, ARL14EP, CCT8, RPS3A, DNAJC15, DENND2D, ZBTB16, PPP4R2, CTDSP1, HAUS1, CASP1, PRDX5, RPS5, HCK, ALOX5AP, DYRK1A, PPP3CA, COPRS, POLDIP2, EIF2S2, SYNE2, RUNX3, RPS17, ITGAL, SNRPG, HDGF, COX6B1, RUNX2, TIMM8B, CD4, DYNLT2B, LSM6, NACA, MACROH2A1, H1-4, RXRA, RHEB, SMC3, ELOC, IDH2, KDSR, TTF2, SH3BGRL3, STXBP2, TCF25, UBL3, PTPRA, NIN, COA6, SNRPB2, MRPS9, SORL1, CD28, CLPP, ARRDC1, GBP2, ZC3H4, ADRM1, TUBB4B, ORC6, LYN, RNASET2, UBAC1, NUP210, RAB8B, NHP2, S100A11, LAMTOR2, RPS21, RASAL3, CCNA2, GLCCI1, RFLNB, TYMS, EIF3K, ATAD2, ABTB1, VDAC2, H3-3B, RPS9, NCAPH2, MPG, DENND4B, CENPX, AHCYL1, RBM38, NIBAN1, GLRX3, PTP4A2, ACAP2, RPS13, PARP8, DUSP6, NDUFV1, TSLIG1, CKS2, CD8A, SLC16A3, METAP2, RPL15, CXCR6, RPL27, SRSF2, MSH6, CYBB, NDUFC2, PSMB2, ATP6V0E2, PABPC4, EIF4H, DKC1, MRPL36, BAX, PCNA, ASAH1, RPS14, BEX2, CD164, IFT25, ADGRG1, UBE2Q1, SPDL1, PLEKHA1, CALU, MPRIP, PSMA3, HNRNPUL1, GTSE1, ATP5MF, MT-ND1, MRPL14, GCHFR, RBX1, BLM, CD160, FYB1, CCDC124, SAMD9, POLA2, N4BP2, MTCH2, CD96, FGFBP2, POLR2G, RHOG, CDV3, COMMD6, BRI3BP, SSBP4, PSIP1, PRDX6, CLDND1, MRPL51, LPCAT1, QKI, CD99, CCR6, BARD1, BAZ1B, IFI27L1, PRPF38B, ABHD17A, MRPL37, ATP8B2, BRCA2, RAB5C, MRPS16, OAS2, BCL2, CHCHD1, LFNG, TOP1, CBX1, XRN2, MLXIP, PARP9, FPR1, RGS10, SUCLG1, MT-CO1, CDK4, CORO1B, CCDC28B, TOMM20, KHDRBS1, DMXL2, LLPH, YIPF4, UXT, PGAM1, ANXA2, SYNGR2, HSPA4, TXN, DTYMK, ITGB2, NDUFS2, SKAP2, UQCRQ, AHNAK, NABP1, H1-5, ETFA, HADH, RAN, SH3BP5, AIF1, RAD23B, TUBB1, UBC, FXYD5, ITGA6, PPP2R2B, RABL6, CCM2, TIMMDC1, DDT, CYTH4, GPX4, MRPS11, TMEM18, SOD1, NMT2, RFC2, PRR13, ERH, PPP1CA, RPL27A, MRPL11, AGTRAP, B2M, BZW2, NDUFA12, CHCHD2, HMGN3, CDCA8, NDUFB7, ASXL1, BEX4, FCGR2A, PSMC4, CISD3, TRIR, SMAP2, TIPIN, CCDC167, FANCI, STAT4, NSD3, TGFB1, ZNF292, BPTF, FLII, TMEM208, SAC3D1, ADD1, DCTPP1, PRR11, PCBP1, FAM107B, PIM2, FOXP3, PGD, ADAM10, BASP1, ZBTB44, GUSB, FDPS, UBE2I, RPS28, MRPL54, NDUFS8, C1orf162, MPC1, THRAP3, EXOSC9, MCM2, RASSF1, PLP2, GNG11, TMEM183A, CLIC1, OLA1, NSA2, GLIPR1, PLCB1, IER2, CD3G, CCDC107, PAK2, ARL6IP6, IL2RB, DUSP1, GIMAP4, RHOQ, HERPUD1, FTH1, TSPO, PDCD4, WNK1, CCNY, TOP2A, TCEA1, TPT1, TNFRSF25, RAC1, DCXR, CDC25B, HIKESHI, KIF2A, RAD51C, SNRPD3, SPCS2, LAP3, TMSB10, SLAMF7, SLC75A1, MORF4L1, AQP3, FCRL6, NDUFB1, RPS29, RPL37A, ATP5MC1, RPL3, S1PR5, PCNX1, RCSD1, XRCC5, ITGB3BP, POLR2J, TTN, ARIH2, PECAM1, CCND3, NOSIP, RMI2, PSAP, CSF3R, TXNDC17, COA4, FUS, LSM5, PTBP1, NCOA1, SNF8, SMARCB1, TESPA1, EFHD2, OGA, FCN1, ARF6, ETS1, SRSF5, RPS16, CST3, RSL1D1, IMPDH1, MYO9B, GNLY, NFYB, LRRC45, APOBEC3C, CALR, TOMM7, MRPL13, DDX11, RFC4, XBP1, GMFG, CFL1, RAC2, CEP57, ACTN1, SRGN, ATP5MC3, SVIP, ISG15, MCM5, RPS23, C1D, SPON2, CKLF, OPTN, STIP1, KIAA0040, RPL7, CNTRL, SRP54, CAMK1D, AIFM1, NUBP1, FIBP, KIF11, PTPN4, KIFC1, SAT1, IFI35, ATP1B3, INTS11, IKZF3, ANKRD39, AGTPBP1, PATL2, ATG16L2, C12orf57, CCDC85B, PIK3IP1, CASP8, PSMG1, GTF3C6, CFAP20, FERMT3, BRD2, RTKN2, ILF3, RABAC1, ANP32E, PSMB4, DCP2, STK16, MYL6, GNB2, CCNB1, TPM4, RPSA, CYC1, SLIRP, CTBS, YEATS4, CKS1B, CXCR3, LRRK2, PHPT1, DCTN2, EIF3B, TK1, PSMD6, SERPINB1, MRPS33, PSMA2, ATP5MC2, RAB5IF, MRPL27, CENPF, MT-ND6, MX2, S1PR4, PTPRE, ATAD5, TROAP, PDCD5, MRPS23, MRPL3, CD36, HPRT1, BCAS4, PRNP, NAMPT, VPS25, CCDC34, ARL6IP4, IFI6, H2AX, ZNF683, CNPY3, SELENOS, FKBP2, HYCC2, DNAJB11, PRELID1, PGRMC1, RFC3, ABRACL, CAPNS1, PTTG1, OAS1, SNX5, DNAJC9, DPYSL2, MRPS12, ID3, SUMO1, MT-ND3, HSPA5, CCDC88B, ATP5ME, RPL4, CHMP2A, ARPP19, SNRNP40, TARDBP, NDC80, LDHA, GUK1, CCNDBP1, EVI2B, MPEG1, ACP1, SLAMF1, CDKN2C, H4C3, RBM17, ELOVL5, CCDC12, ZMAT2, GHITM, VPS4B, VCP, TPX2, SH3YL1, CX3CR1, PPP2CA, TMEM14B, SREK1, PRDM1, HP1BP3, RPP30, CFD, NFATC2, MAML2, ANP32A, TOMM22, KMT2C, NDUFAB1, S100A12, CLTA, UGP2, BABAM1, FOXM1, CD27, RPL24, FCMR, VAMP2, PSMD4, MLLT6, PDZD11, NMI, NELFCD, UPF3A, HSPD1, VPS29, MAD2L1, DNAJC1, ARRB2, EPC1, CHCHD3, RAB29, XRCC6, COPS9, NDUFA6, RPL14, FBXO5, DSN1, NENF, MZT2A, TNFRSF1A, SRP9, XPO1, VCAN, UQCRB, RPS27, TACC1, VDAC1, PAG1, CDC14A, TMCO1, PSMD13, CCDC18, PRKAR1A, COPS3, FOS, HNRNPL, COX8A, MAF, RPL13, SAMD1, PKM, INPP4B, DHX15, JUNB, S100A8, IGSF6, IMPDH2, VMA21, HLA-B, ARMH1, ARHGAP4, SAMHD1, CHMP7, NICOL1, GYG1, PRKCB, NCAPD2, PGP, RPL36, CD3D, CCDC69, ENSA, PSMD11, VBP1, PRR5, EIF4E2, RPS20, TUT7, TIMM17A, AP3B1, KIF14, S100A9, PLEKHF1, ANAPC15, RIC3, HNRNPA3, FAS, GRAP2, PFKP, TULP4, THEMIS, HNRNPU, NDUFC1, UQCRH, ITCH, PPA1, PFN1, SLA, CDK2AP2, PLEKHO1, TNFRSF4, TRAT1, UBA52, SLC20A1, ARHGAP26, CCT3, TPST2, ATF7IP2, PRSS23, EEF1B2, TXNRD1, PSPC1, RNF167, NUP214, SF3B2, LDHB, GAPDH, MANF, CDC42EP3, UBR7, SAMD9L, UCP2, ANP32B, RAB8A, MT-CO3, TMEM126A, CTSC, ALYREF, TSC22D3, ARPC3, PNKD, RPL18, ARL6IP1, EIF3H, PAFAH1B2, FAM120A, HINT2, ICAM2, LYPLA1, LAG3, TNFSF14, CCDC82, TXK, GLUL, PAPOLA, MAPK14, SELL, CPSF3, RPL22, ANAPC11, CD7, CD8B, TUFM, UNG, RPL38, GDI2, ETF1, TBCA, KPNA2, BLOC1S1, MYC, PRF1, CAPRIN1, RTCA, TMEM71, FGFR1OP2, DCUN1D5, ATF7IP, FCER1G, COPZ1, RER1, MT-ND4L, NUDCD2, CD2BP2, BCL7C, DDHD1, GYPC, LAPTM5, PSMB3, SELENOH, COMMD4, RNF214, TUBA1A, CSK, TMEM243, ALDH16A1, MACF1, GALM, RPS15, STK24, KLRD1, FOSB, CKAP5, SLF1, SMDT1, IFITM3, PSME2, HELB, TMEM109, NAA10, MTHFD2, NDUFB9, CENPU, SNX2, CFP, PTPRC, ITM2B, HRAS, SELENOK, ZYX, ADRB2, PDIA6, MMADHC, CYTH1, BLVRB, ZKSCAN1, CENPK, RUNX1, PTMS, GZMB, TMEM106C, CCT7, RHOH, HADHA, UFD1, TMED9, ZDHHC12, EID1, NDFIP1, NDUFB3, HAPSTR1, MSH2, CCND2, TAP1, RAP2A, HAUS8, RHOA, GLRX5, C12orf75, CD63, TIMM10, TCF19, FBXW5, CUX1, EXOSC3, VCL, GBP4, CYCS, TTC1, ECI1, IFI44, ACAT1, RPL41, SPC24, MT-CYB, RRM1, ATP5F1E, B4GALT1, PRKDC, TSHZ2, CTSW, TSEN15, PTPN11, TNFRSF1B, STK38, DICER1, SSRP1, RPL39, PCED1B, EIF2AK2, IGF2R, DDX17, PTPN6, TSPAN32, OSTF1, CCDC66, H2AJ, CIAO2B, TCERG1, CTNNB1, RPIA, EEF1E1, MZT2B, LDLRAP1, PPIA, HBB, ERN1, APLP2, MS4A6A, NDUFS6, SUPT4H1, CLINT1, LGALS9, PSMD14, PRDX1, AP2B1, MT2A, COX6C, SNX10, MSN, BUB1, CYB5B, NLRC5, ACTR3, BSG, ATP5PB, PDE4B, RNF166, ILF2, PXMP2, LYST, GABARAPL1, UTRN, RPL35A, ITGAE, LCOR, NCF4, PSMB10, BAD, UBL5, ITGB1, SRP19, AURKA, TYROBP, GATA3, WDR83OS, COX20, MBD2, SGO1, COTL1, RPS6KA1, SMARCC1, PARP14, TTC38, NCAPH, NHERF1, GGCT, OTUB1, DTX3L, TUBA1B, GNPTAB, PLEC, DDX46, LEPROTL1, GZMK, PSMA1, KIF20B, NDUFA8, XCL2, GPRIN3, UXS1, RAD51AP1, CEBPD, RPL21, RPS8, COX7C, PRKACB, SSR3, RAB27A, CYRIB, MRPL16, SH3BP1, PDIA3, TAF1B, DNAJC7, MED13L, GZMH, PTMA, MAGOHB, H2AC6, NDUFB8, DENND10, RPL37, AASDHPPT, RPS6KA3, SUSD3, SUMO3, SF3B6, SRA1, TUBA1C, HLA-DPA1, RBMS1, ZBTB7A, GPR155, BUD31, CANX, AP2S1, UBA2, KLF3, PMF1, IDI1, MLEC, DDX60, SAMD3, SDF2L1, SLBP, HSD17B10, ILK, IL6ST, CD226, CKAP2, CPVL, RIOK3, PTGES3, METTL8, ABI3, KRAS, INPP5D, TAOK3, TRAPPC10, TPI1, DNAJC8, UQCRC1, HMGB3, CEP78, RBMX, CD320, MRPL21, SELPLG, PCMT1, INTS6, PABPC1, ARHGAP30, TPR, MZT1, MRPL35, YBX1, EIF6, RNASEH2B, MAGOH, ZBTB38, RAPGEF1, GSDMD, HSP90AA1, ABLIM1, ARHGEF6, DAZAP2, HINT1, MYBL1, TRIOBP, EIF3A, RPLP2, NDUFB5, APBA2, TACC3, SKAP1, TES, SOD2, EIF2S3, PPBP, SELENOT, MT-ATP6, MRPL9, RANBP1, TALDO1, SCAF11, FGL2, CLTC, RBBP4, NAGK, FYN, SYNRG, NUCLEOLIN, THEMIS2, S100A4, ANKRD11, CTPS1, ENY2, SARAF, TPM3, SASH3, RPL9, MOB1A, IFNGR1, CYFIP2, BTG3, IL7R, RIF1, DGKZ, NAA50, EIF5B, STRAP, IRF1, BRK1, CDC5L, C21orf58, PDLIM2, TC2N, ATP5MK, LRRC59, NDUFB11, RPL17, PSMG3, ARHGAP15, PLAAT3, LENG8, RPL10, SEC61G, MRPL44, IKZF2, FDXR, ACTR2, IL2RG, UBE2L3, AP1S1, TAF10, CCL4, SF3B5, MRPL28, MCM6, CD38, MGME1, H2AC11, EML4, E2F2, VDAC3, SRM, KIF2C, TMEM238, KLRG1, CENPN, SCP2, TRABD2A, CLU, RGS18, CD40LG, DNTTIP2, SHMT2, CMTM6, NOP56, RPL31, SEC13, EBP, HACD4, FBXL5, LYZ, ATP2B1, ANXA6, CTSZ, MYD88, RTRAF, SPOCK2, DYNC2I2, CBX5, RPL12, CTNNAL1, SESN3, LBH, PXN, SSBP1, ATRX, ARHGDIA, MAP2K2, GRN, RNPS1, RHOC, RAB31, RPS2, RECQL, CRIP1, TFDP1, ADAM8, NOL7, ARPC1B, FDFT1, LGALS3, PSMB9, MCMBP, PGK1, TRIM28, HIRIP3, PPIG, ATM, UBE2C, PFDN1, HSPE1, EIF2S1, TMEM258, UHRF1, TXNIP, PSMA5, CISD2, NKG7, NDUFS7, CDKN2A, GSTP1, ELOB, PPP1R7, CAPZB, FOXO3, DYNLT3, NONO, CTSA, MCM10, PPP2R3C, SMCHD1, TNFSF13B, CHST12, H1-3, MAPK1, VASP, LTK, PAFAH1B3, CENPE, IL18R1, CDKN1B, VMP1, ATP5PO, FAU, DPP3, RBM8A, ACOT7, PSMD1, LMNB2, CCNI, CPPED1, POLA1, PPP1R18, UBALD2, SELENOM, ADA, TMEM14C, DGKA, CD47, RAB32, ZFP36L2, PCNT, DOCK11, GPR65, HLA-DPB1, TRADD, MIEN1, ARF1, ETFB, SH2D2A, HLA-DRA, PICALM, BRI3, RNF24, CDK1, PSME1, CD81, VRK1, SEPHS1, STK4, SP100, CCR7, EIF4G2, MSRB1, IDH3G, PSMD3, ATP5MJ, RPS19, LITAF, SAFB, NFKBIA, OAZ1, RPL11, CCDC88C, PIN1, H1-10, LYAR, NDUFS3, NUCB2, OGFRL1, MT-ND5, NPM1, JAK1, ISG20, GBP5, OCIAD2, MAN1A2, CIAO2A, PSMB7, VIM, PUM1, RTN3, DDIT4, SNW1, HNRNPAB, NDUFB6, CDC45, RPS24, EEF1D, SLC25A11, HSPH1, HLA-DRB5, COX7B, IER5, NDUFA11, MEGF9, MT-ND4, CBLB, NCAPD3, HCLS1, KXD1, CTSS, LARP7, CDT1, UBE2S, RPS11, USP48, SHMT1, RDX, SPINT2, SLX9, SNRPF, NAP1L1, GNG2, CLIC3, GZMM, CCL5, TNFAIP3, RPS12, CALM3, FAM111A, PSMA7, RAB11FIP1, TESC, DOCK2, DIAPH1, TRIAP1, DOK2, LRP10, NECAP2, PPP1CB, AAMDC, RGS2, THOC7, MICOS10, GSTO1, HNRNPC, ENO1, PHB2, POMP, STMN1, CD247, NPC2, ATP5MG, JOSD2, MCM7, LSP1, CELF2, PSMC2, CERK, PCSK7, TM7SF3, HSP90B1, CFAP36, TIMM13, RMDN1, AURKAIP1, NAA20, EVL, H2AZ1, PCBP2, PFDN5, TIPRL, PA2G4, SGO2, MRPS34, EMP3, CPSF6, HNRNPD, RALGDS, NCF2, WSB1, MMS22L, HLA-DMA, RPS6, RNF213, PAFAH1B1, NDUFS5, GMPS, DPM2, EIF3E, PPM1G, HERC5, SERPINB9, TRAPPC1, BTF3, STOML2, MKI67, RPL10A, MIDN, IL32, LIMS1, MAT2A, CAVIN2, MYL12A, NCAPG2, PPT1, CDCA5, GNAQ, SNRPA, CITED4, CEP128, ZCCHC17, NDUFA13, RASSF2, GOLGA4, MT-ND2, RBBP8, PHACTR2, PTPN22, MBP, COPB1, LY6E, HSBP1, P4HB, CXCR4, CARS2, SIPA1, MPC2, MAP4K1, NAA38, MAP1LC3B, RNF149, ACAT2, EIF5A, MYH9, TWF2, KLF13, CLEC2B, PCLAF, NCR3, RETREG1, VPS26A, FTL, RPL7A, SMC1A, SRP14, DBF4, IFNGR2, SNRPB, C1QBP, APBB1IP, DAD1, NRGN, RGS19, GPR174, MAX, USP28, BIRC5, PLAC8, RANGAP1, SNRPE, SSBP3, CENPQ, CDK5RAP2, FKBP1A, SMC6, WDR54, SLC38A1, MRPL23, AP3M2, RNF125, HNRNPF, CCT2, NFATC3, TIGIT, FLNA, CRELD2, LILRB2, PIP4K2A, YWHAH, SLC25A6, SIVA1, SERINC5, IL10RA, RPL36A, MNDA, BLVRA, RPS18, SSR4, DDX1, YIF1B, EZH2, APOBEC3H, CAMTA1, CARD16, ARHGAP10, SHKBP1, NUB1, NSD2, PSMG2, ACADVL, EOMES, TMIGD2, UBE2K, MFHAS1, MND1, NCOR1, LAGE3, RAB2A, CAMK4, POLR2L, RPL39L, KLRB1, MCUR1, CDKN3, LMO4, HNRNPA1, RPS7, RESF1, ATP2B4, BRCA1, CASP3, RRP36, IFI44L, UBXN4, CDKN2D, C22orf39, WDR76, CDC123, TPGS2, LSM3, JPT1, DBP, KIF21A, PARK7, MAL, MIS18BP1, PLEKHJ1, MRPS14, POLD2, H2BC9, PSMC3, DCTN3, KIF4A, YBX3, BZW1, JAK2, PTPN12, PIM1, LSM4, UBA1, SNU13, CELF1, DBI, DHFR, MBD4, TTC39C, HNRNPR, HSPA8, HCST, UBE2L6, POLR2K, UBE2A, RHOF, SERINC1, ACTB, PEBP1, PHF19, TIMP1, PFDN6, CD44, SLC25A37, TMEM160, TNKS2, JAML, PF4, YWHAB, GET3, HLA-C, PSMD2, CRTAM, PCNP, NAP1L4, PTPN18, MX1, BTG1, FGR, ADGRE5, ESCO2, ANXA11, TKT, BTN3A1, MTDH, GIMAP1, CCNB2, FOXO1, FUBP1, EPRS1, CEP55, LSM7, HIPK3, HLA-F, SRSF7, COPE, CD74, FCGRT, EPS15, SRP72, OXNAD1, LPGAT1, HNRNPM, RPS27A, RASGRP1, YWHAE, RPL34, TMEM63A, USP10, CCAR1, MCTS1, LEO1, LAMTOR4, TMX4, MXD1, NUDC, STING1, BRD7, HELLS, HLA-DRB1, UBE2D2, NELL2, MAT2B, CDC20, COX6A1, MFAP1, TYMP, PFKL, IDS, GSPT1, NDUFB10, PRIM1, BAZ2B, PSMD7, SMS, PSMD8, BOLA3, ARPC5L, SNRNP25, BST2, GNAS, GART, CLEC12A, PRR5L, PIM3, SPTAN1, MRPL18, ID2, RUVBL1, ACAA2, ECH1, SERPINB6, EXOSC8, NCF1, PARP1, PYHIN1, DIP2A, TRAPPC2L, CCT5, ZNF101, SNRPA1, RPA3, TCIRG1, FHIT, RCAN3, SMC5, RNASEH2C, FKBP8, PPIB, MATK, NCKAP1L, ATP2A3, MYL6B, CD82, LMNB1, OSTC, ARL4A, ATP5F1A, NASP, MRPL17, KIF15, PPP2R5C, WEE1, EWSR1, DERL1, LIG1, H2AC20, ATG3, SERF2, PTGER2, NCOA7, ATP6V1G1, RAB18, CARHSP1, KPNB1, NME1, CARS1, LEF1, WDHD1, NUSAP1, AURKB, PRPF38A, APOL3, AP2M1, PTPN1, OFD1, TEDC1, LRR1, SERP1, SMC2, LMO2, DDOST, ARPC2, CALM1, KLRC1, PGLS, RALBP1, SRRM2, GAB3, PKN1, BORCS5, ARHGDIB, LRRFIP1, STOM, UBB, THEM4, SLC4A7, CCT6A, RALY, CDC42, NAA16, MRPL47, EPB41, RIN3, UQCRC2, DUSP2, TMEM50A, USP1, ZWINT, HNRNPA2B1, MRPL22, TRIM22, ITGB7, SLC2A3, RACK1, AP1S2, FEN1, ASPM, HMGB1, HMGB2, PSMA4, H2AZ2, RPL32, ASF1B, ROMO1, PBXIP1, COX5A, CLPTM1L, SLFN5, SATB1, GTPBP4, UBE2T, SDCBP, RIPOR2, PRDX3, EZR, REL, TBC1D10C, ATP5IF1, RABGAP1L, HAT1, HLA-A, HMGA1, CD14, CRIP2, CENPW, STAT6, UHMK1, RCC2, SNX20, ACYP1, FRAT2, FKBP5, IMMT, NUTF2, SRPK1, DDX39A, SNRPD1, ADH5, EMB, PDE3B, PSMB8, ARL4C, ATP5F1C, TRAF3IP3, CD300A, NABP2, SERBP1, RPS25, IL6R, HPF1, PIGX, SRSF10, ZNF706, TSEN54, LCK, GSTK1, ATP6V1F, RPS10, PAQR4, UQCRFS1, VSIR, HPGD, RAD1, HMMR, ACTG1, DPM1, CENPH, SLC25A5, APOBEC3G, TLE5, TPRKB, NCAPG, REEP5, RAB37, EIF3I, RPS4Y1, GLRX, TAGLN2, CAST, KLF2, PSMB6, ARAP2, TNFSF10, LSM8, RPL29, CD55, UQCR10, PPP1R14B, CYBA, STK17A, AGPS, GLIPR2, PSMB1, IFI16, LUC7L2, ARHGEF3, CSTA, C8orf76, ANXA5, PBRM1, BIRC3, SRSF3, PAXX, RPL22L1, CPNE1, TERF2IP, PSMC1, CD2, NFKBIZ, RPL26, CMC1, CWC27, GNB1, RAD23A, POLE3, DPP4, RBM3, MRPL12, CTCF, TADA3, BTN3A2, GZMA, CBX3, MYBL2, GTF2A2, ADTRP, EIF4A3, CTSH, RPS3, KDM5A, LRRN3, TXNL4A, AKNA, BRD10, CD53, MT1F, TUBB, NCK2, ZCRB1, DECR1, NOP10, MTHFD1, RGCC, TRAF1, ZEB2, KNL1, MYADM, SRI, SYNE1, RPS27L, SLC25A3, TFDP2, TMEM204, SYTL2, SET, NUMB, ITGA4, PPIH, TMPO, LGALS1, MAP4, WIPF1, PDLIM5, CCL4L2, FMNL1, JUN, HNRNPK, LAMTOR5, LSM1, POU2F2, SLAMF6, PRKCH, MYO1G, ANXA1, SPC25, XAF1, PREX1, MYO1F, HLA-E, CLEC2D, CSNK2B, MARCKS, NDUFB2, CHD4, SMARCA5, IRF7, CASP4, ARL6IP5, ABCB1, RAD21, UBE2V2, COXFA4, S100A6, RBBP7, BCL2L12, TBC1D1, PLGRKT, NOP53, CASK, ADA2, IQGAP1, RPN1, H1-2, TMEM154, GNAI3, CAPG, GBP1, OXCT1, HOPX, NRM, PHB1, ATP6V0B, PFDN2, RPL23, HOOK3, COX17, FAM111B, NDUFA1, TBC1D4, PRKAR2B, AHSA1, SRSF4, TCP1, SNRPD2, KIF22, LPAR6, MIS18A, SP140, HEBP2, ARPC5, NDUFA2, PLEK, TLK1, SPI1, SSNA1, NUCKS1, APOL6, FLT3LG, ITM2A, PIH1D1, CCPG1, STK10, MLH1, ODC1, COX7A2, MRPL19, RAB11A, RNF130, SEC11A, CENPM, WASHC3, S100B, HDAC1, FABP5, MEA1, BIN2, PPP1R12A, NUDT1, PHGDH, RFC1, LST1, ACTN4, MT1E, RPS6KB2, TTC14, MRPS18C, SRPK2, FKBP3, LLGL2, SNAP23, FH, MAP3K1, TAX1BP1, ZNHIT1, IFITM2

Column: Table1.xlsx-S4_DEGs_of_CD8_T2_vs_CD8_T3-Table_S4_Characteristic_markers_of_CD8_T_2_vs_CD8_T_3; Table1.xlsx-S4_DEGs_of_CD8_T2_vs_CD8_T3-Unnamed_7
Genes (229): ITGB7, C12orf75, OFD1, CCND3, CCL4L2, NOSIP, RPS13, PLEKHF1, CD7, CD247, CFL1, ABI3, SELPLG, RPS28, RPL8, TFDP2, IQGAP2, GIMAP1, TTC38, DNAJB1, PABPC1, DIAPH1, C1orf21, B2M, TNFSF10, BIN2, BTG1, OCIAD2, BATF, ZFP36L2, CD160, FCRL6, RPS29, ARPC5, CHST12, ACTN4, CD8A, TRAT1, CD74, ABHD17A, GCC2, S100A6, CNN2, LEPROTL1, SSBP3, RORA, FCGR3A, PLEK, CD52, CAPNS1, RPL37, TSPAN14, ID2, GLIPR2, JUN, TPM4, RPS10, LYAR, LGALS1, EMP3, AHNAK, PLP2, ITGB1, BTG2, GZMB, ATM, NCK2, ZEB2, MSN, LRRFIP1, DUSP2, MTPN, CAP1, MYL6, IL7R, RPL34, SCP2, S1PR5, UCP2, ITGAL, SLC38A1, LSP1, PTMS, LTB, RPS18, TUBA1B, RPL9, VCL, CDC42EP3, HLA-DPB1, CX3CR1, RPL41, RPLP2, XBP1, ARPC2, LIMS1, RPS21, CALR, NKG7, LIMD2, ACTG1, INPP4B, LCP1, CLDND1, DENND2D, THEMIS, DBI, CXCR4, TCF7, OSTF1, GZMK, RABAC1, HOPX, HINT1, COTL1, TIGIT, SYNRG, ASCL2, SPON2, RPS8, CD6, RAP2B, EPB41, RAP2A, SH3BGRL3, NHERF1, CBLB, TSPO, SH2D1A, MT-ND1, CD69, CD99, RPL13, IFITM2, CTSD, GZMH, S100A11, CRTAM, S100A4, FLNA, TGFB1, PRR5L, LY6E, RAP1B, TNFRSF1B, ACTR3, KLRB1, EEF1B2, CEP78, PDCD4, FGFBP2, GNPTAB, ETS1, EEF1A1, LDHB, YWHAQ, CTSC, MCUB, CTSW, LAIR2, ADRB2, TOB1, SSBP4, KLRD1, PHACTR2, EOMES, CD320, CAST, ZNF683, PPBP, PRF1, SMDT1, JUNB, GSTP1, DUSP1, RPL36, TGFBR3, ANTKMT, PRMT2, SRSF5, LITAF, APOBEC3G, STK17A, ARHGAP10, SVIP, RPS15A, RPLP1, ANXA1, NUCB2, LYST, MYO1G, CMC1, CD3G, CLIC3, DSTN, LLGL2, FCMR, ADGRG1, FOS, RPS5, PATL2, ACTB, GNLY, EBP, CRIP1, ISG20, HLA-C, CD27, MT-ND3, TNFAIP8, SPN, TSPAN32, S100A10, GIMAP4, SARAF, RPL39, GPR183, TMSB10, PIM1, TBX21, PRSS23, EFHD2, RPS12, CD226, PIK3R1, DYNLL1, ITGB2, MYO1F, STING1

Column: Table1.xlsx-S6_DEGs_across_groups-Table_S6_DEGs_analysis_across_groups_in_CD8_T_cells; Table1.xlsx-S6_DEGs_across_groups-Unnamed_7
Genes (296): IQGAP2, SPN, RSF1, RESF1, MTLN, DDX46, DUSP2, S100A9, HLA-DRB5, BIN2, CX3CR1, PNN, NCF1, PLCG2, RPS10, JUND, DIAPH1, DAZAP2, FOS, BZW1, MT-ATP6, GOLGA4, UBE2Q1, RPS23, HADHA, SLAMF7, PTPRC, HBA1, NUCKS1, BRD10, ZEB2, CLEC2D, RPL18A, LYZ, BIN1, BCLAF1, CMC1, KLRD1, ZAP70, RPS26, MT-ND3, FCGR3A, TAGLN2, PRRC2C, ANKRD11, CKLF, SSBP3, CAST, HSPE1, RAP1B, PPP1R14B, LRRFIP1, YBX3, KLF2, LAIR2, RPS20, FUS, RPL7, PCSK7, TPM4, YWHAZ, CD3G, ARHGAP30, RAD21, RPS4X, EFHD2, BAZ1B, TNFSF10, ALOX5AP, PRMT2, GPATCH8, BPTF, HNRNPU, DUSP1, MNDA, SKAP1, MACF1, RPS27, HLA-C, FYB1, HLA-DQA1, TBX21, ITM2A, NKG7, SEC61B, LSP1, MBD2, CORO1B, NCOR1, HBB, ANXA6, CEP78, MT1X, RPL30, SRGN, STK17A, GZMK, HLA-DQB1, XRCC6, TRAPPC10, NDUFA1, MT-ND4, ARID4B, S100A8, TLN1, ERAP2, MT-ND2, SKAP2, H1-2, RPS3A, PCM1, UBC, XCL2, PYHIN1, AKAP13, TMA7, IRF1, FGL2, KLF6, UQCR11, CD74, RPS5, PTPRA, EVI2B, HOPX, GNLY, PRPF38B, FGFBP2, LITAF, CAPNS1, TTC38, C1orf162, YWHAQ, UTRN, LTB, LBH, APBB1IP, NRGN, STAT1, ZBTB38, BTG1, COX7C, MZT2A, RPL36A, ATRX, RPL37, ATP5MG, SEC61G, SCAF11, MT-ND4L, AIF1, TRA2B, MIF, SYNE2, UCP2, PTMS, TYMP, ABI3, KLRB1, HLA-DRB1, PPDPF, PDIA3, NIPBL, UBL5, PRPF40A, CD8A, HINT1, GOLGB1, RPL34, ATP5F1E, MYO1F, SYNE1, RPL23A, TPM3, DIP2A, FTL, NFATC3, CD27, MT-ND1, CD320, RAC1, CCL4L2, SH3KBP1, NFKBIA, EZR, TLE5, PLEKHF1, OST4, CEP350, SRPRA, PPBP, GZMB, KDM5A, ATP5PB, MPHOSPH8, PARP1, HLA-F, KLF3, TRIM56, RPL41, JUNB, SNRPF, VIM, SLC38A2, C1orf21, ARHGDIB, TAX1BP1, CTSW, EEF1B2, COMMD6, ADGRG1, APOBEC3C, MYO1G, NDUFB1, CD81, RPS29, MBP, CD8B, PRSS23, SCP2, EIF2AK1, RPL39, EVL, GZMH, ATP5ME, TCF25, RPL13A, CYTH4, CST7, C1orf56, CLIC3, RPS18, MXRA7, BOD1L1, IFITM2, TSC22D3, ITGB1, ATP5MK, TFDP2, ASCL2, RPS4Y1, RPL36, RPS21, FOSB, CRIP1, ARPC2, ILF3, IKZF3, NUCLEOLIN, S100A11, ARL4C, NHERF1, ITGB1BP1, ZFP36, MSN, GPR171, ARPC1B, CHD4, SPON2, CENPC, PRF1, JUN, HBA2, ISG15, SAT1, S1PR5, CXCR4, PPP1CA, NDUFA3, PNRC1, H4C3, HEBP2, DGKZ, ARHGAP10, SAMD9, JAK1, RPS28, MT2A, ABHD17A, FAU, IFITM1, ROCK1, RORA, YWHAB, TMX4, IL7R, PAK2, TXNIP, ADRB2, TMEM258, POLR2L, ARL6IP5, RBM25, IK, HLA-B, SF3B2
